Paper: PMC8319738
Source: Rummagene, which extracts columns of genes from supplementary tables. Genes are given as human symbols even where the study used another organism, and not in the table's order.

Column: Table2.xlsx-Sheet1-gene
Caption: Click here for additional data file
Genes (1102): A2ML1 AADAC ABCA9 ABCB4 ABCB5 ABCC10 ABCC4 ACAP1 ACKR5 ACOD1 ACOX3 ACR ACSM2A ACSM2B ACTRT1 ADAD1 ADAM2 ADAMTS12 ADAMTS2 ADAMTS3 ADAMTSL3 ADCK5 ADGRA1 ADGRD1 ADGRG4 ADGRL3 AFF2 AFG2A AGAP2 AGBL2 AGXT2 AHCTF1 AHCYL1 AHNAK AHNAK2 AJAP1 AK5 AKAP12 AKAP6 AKR1C1 ALDH5A1 ALDOA ALKBH7 ALMS1 ALOX12 ALPP AMFR ANK1 ANKAR ANKFY1 ANKRD18B ANKRD44 ANKS1B AP1B1 APOB APOL5 APTX ARAP1 ARG1 ARHGAP15 ARHGAP21 ARHGAP33 ARHGAP35 ARHGAP40 ARHGDIA ARHGEF12 ARHGEF2 ARID1A ARMC3 ARRDC2 ARSA ASCC1 ASPM ASTN1 ASTN2 ASZ1 ATAD3C ATG2B ATP10A ATP11C ATP12A ATP4A ATRNL1 ATXN2L ATXN7L1 AVIL AXIN1 BAG5 BAIAP2 BAZ1B BAZ2B BCAR1 BCAS1 BCAT1 BCHE BCL7A BCLAF1 BCOR BCR BEAN1 BIRC6 BLM BLTP1 BLTP3B BRAF BRINP1 BRWD1 BSN BTAF1 BTBD8 BTG3 BTN2A2 BUB1 C10orf71 C14orf93 C1GALT1C1L C1QL1 C2CD3 C3AR1 C3orf52 C9 C9orf72 CAAP1 CACNA1B CACNA1E CACNA1H CACNA1S CAMK2D CAMLG CAPNS2 CARHSP1 CARMIL2 CASP14 CASZ1 CATSPERG CBLB CCDC160 CCDC40 CCDC50 CCDC87 CCDC88C CD300C CDC14A CDC20B CDC42BPG CDCP1 CDH22 CDH24 CDH8 CDHR2 CDK14 CDKAL1 CDKL2 CEL CEMIP2 CENPE CEP112 CEP164 CEP170 CEP350 CEP44 CERK CFAP184 CFAP299 CFAP97 CFH CGNL1 CHL1 CHST13 CIAO2B CIAO3 CIMAP1D CIMIP7 CKAP5 CLEC16A CLEC4F CLIP1 CLMN CNBD2 CNGA1 CNGA2 CNTN1 CNTRL COG8 COIL COL10A1 COL11A1 COL13A1 COL19A1 COL21A1 COL22A1 COL25A1 COL2A1 COL5A2 COL5A3 COMMD4 CPEB2 CPLANE1 CRABP1 CRACR2A CRB1 CRB2 CREBBP CRISP2 CRLF1 CRYBG2 CRYBG3 CSMD1 CSMD2 CSMD3 CTNNA2 CTNND2 CUBN CUL1 CWH43 CYB5R4 CYFIP2 CYP2B6 CYP2S1 CYP4Z1 CYTH4 DCAF4L2 DCHS1 DCHS2 DCXR DDC DDN DDX19A DDX46 DENND3 DENND4C DHRS11 DHRS9 DHX33 DHX37 DHX57 DIP2C DIRAS2 DLC1 DLG4 DLL3 DMD DNAH1 DNAH10 DNAH5 DNAI3 DNHD1 DNMBP DNMT3B DOCK10 DOCK11 DOCK3 DOT1L DPP3 DRGX DSCAML1 DSG4 DSP DST DSTYK DTD1 DTWD1 DUSP16 DYNC1H1 DYNC2H1 DYTN E4F1 EBF3 EBPL ECHDC1 ECM1 EHD1 EIF3F EIF4G1 EIF4G3 EIF5B ELAPOR1 ELF2 ELL ELN ELOVL5 ELP1 ELP5 EMCN ENGASE EPB41L1 EPB41L2 EPB41L4B EPHA5 EPS15L1 EPSTI1 ERAP2 ERBB4 ERCC8 ERICH5 ERVV-1 ESCO2 ESYT3 ETV3L EVI5 EXT1 EYS F5 FAM135B FAM193B FAM227A FAM24A FAM47B FAM53A FAT3 FBN3 FCGBP FCHSD2 FCN3 FER1L6 FEV FFAR3 FGD5 FGF14 FHDC1 FLAD1 FLCN FLNC FLRT2 FLRT3 FLT1 FN1 FNDC3B FOLH1 FOSL2 FOXE1 FOXG1 FOXL1 FOXM1 FOXO4 FRAS1 FREM3 FRK FRMPD1 FRY FSHR FSIP2 FTMT FUS FUT8 GAB3 GABPB2 GABRA2 GABRB2 GALNT13 GALR3 GALT GAS2L2 GATA3 GBP1 GDI2 GFRA4 GGT6 GIMAP4 GKN2 GLI1 GLI2 GLIPR1L2 GMNC GNAL GNMT GON4L GPAM GPLD1 GPR15LG GPR78 GPR84 GPRC5B GPS2 GREB1 GRID1 GRIK1 GRIN2C GRM1 GRM2 GRM4 GRXCR1 GRXCR2 GSE1 GSTCD GSTM5 GTF2F1 GTF3C1 GTF3C5 GUCY1A1 GYPA H1-4 H2AC12 H2BC9 HADHB HAGHL HAVCR2 HCN1 HDHD5 HECTD4 HERC1 HERC3 HERC4 HERC5 HERC6 HIF3A HNRNPAB HNRNPF HOXA3 HOXC13 HOXD1 HOXD13 HSP90B1 HSPA4 HSPG2 HTR3A HTR3C HTR3D HTR6 HUWE1 HYCC2 ICA1L ICAM5 IER5 IKBKB IL17C IL1R2 IL23R IMMT INHBE INKA1 INPP4A INPP5F INSYN2B IQCJ IQGAP1 IRF2BPL ITGA4 ITGA6 ITGAL ITGAX ITSN1 JAG1 JAGN1 JAK2 KALRN KANK2 KAT2A KAT6A KCNA10 KCNA5 KCNG4 KCNH1 KCNK13 KCNK9 KCNN4 KCNV2 KCTD8 KDM2B KDM4C KDM4D KDM5A KEL KHDRBS1 KIAA0513 KIAA0753 KIAA1549 KIF14 KIF21A KIF26B KIF2B KIR2DS4 KLB KLF13 KLHL24 KMT2A KMT2C KMT2D KNDC1 KPRP KRAS KREMEN2 KRT1 KRT24 KRT7 KRT74 KRT80 KRTAP10-12 KRTAP13-4 KRTAP19-4 KRTAP25-1 KRTAP26-1 KRTAP3-3 KSR1 L1TD1 LARP1 LAX1 LBP LBX2 LCE1A LCMT1 LEFTY2 LELP1 LENG1 LGALS16 LGMN LGR6 LIPA LIPC LLGL2 LMAN1L LMOD1 LMTK3 LOXHD1 LPO LRCH2 LRP1B LRP2 LRP6 LRRC73 LRRC74A LRRC8D LRRN1 LRRTM4 LSS LTB4R2 LTBP2 LUC7L3 MACF1 MACO1 MACROH2A2 MAGEB18 MAGEC1 MAIP1 MAN1A1 MAN1C1 MANEA MAP3K1 MAP3K10 MAP4K2 MAP7D2 MARVELD2 MATN4 MAU2 MBD1 MCM8 MCMBP MED12 MED12L MEIG1 MEIOB MEIOC MET METTL15 METTL22 METTL27 MEX3C MGAM MINK1 MMACHC MMP9 MMRN1 MOB2 MORC2 MOSPD2 MPHOSPH8 MRGPRX1 MROH2B MROH7 MRPL13 MSGN1 MTERF3 MTM1 MTOR MTUS2 MUC16 MUC17 MUC2 MUC4 MYBPC1 MYF6 MYH3 MYH6 MYH7 MYLK MYO15A MYO1H MYT1L N4BP2L2 NADSYN1 NALF1 NAPSA NAV1 NBR1 NCAM2 NCKAP5 NCOA2 NCOA6 NCOR2 NDOR1 NEB NEIL3 NEK2 NELFA NELL1 NFASC NFAT5 NFE2L1 NFE2L2 NFRKB NHSL3 NID2 NINL NIPA1 NKX1-2 NKX2-1 NLRC3 NLRP13 NLRP2 NLRP7 NLRP9 NOBOX NOD2 NOTCH1 NPAP1 NPAS4 NPNT NRAS NRN1L NRXN1 NSD3 NSDHL NTSR2 NUDCD2 NUDT12 NUP43 NUP50 NUP62 NWD1 OBSCN OCLN ODF1 OGFRL1 OLFML2A OLIG1 OPHN1 OR10G8 OR10G9 OR2A14 OR2A5 OR2B6 OR2L2 OR2L8 OR2M4 OR2T1 OR2T12 OR2T4 OR2V2 OR4C15 OR4C46 OR4S2 OR51E2 OR5AP2 OR5B2 OR5B3 OR5D18 OR5L2 OR5M3 OR5T1 OR6P1 OR6X1 OR8J3 OR9A2 OSBPL1A OSBPL9 OSGIN2 OTOG OTOGL OXLD1 P2RY2 PABPC3 PASD1 PAXBP1 PC PCDH12 PCDH15 PCDH17 PCDHA6 PCDHB4 PCDHB6 PCDHGA6 PCDHGA7 PCDHGB7 PCDHGC4 PCSK5 PDCD10 PDE1C PDE3B PDE4DIP PDE8A PDE8B PDILT PDK3 PDLIM7 PDZRN4 PELP1 PEPD PFKP PGAP6 PHF12 PHGDH PHYKPL PICALM PIDD1 PIGG PIGZ PIK3CA PIK3R4 PIM2 PIWIL1 PKD1L2 PKDREJ PKHD1 PKHD1L1 PLA2G2F PLAAT3 PLCH1 PLEKHO1 PLK3 PLSCR1 PLXNA1 POGLUT3 POLR1D POLR3E POM121L2 POT1 PPFIA2 PPFIBP2 PPIP5K2 PPL PPM1G PPP1R12B PPP1R16B PPP1R21 PPP4R3A PPP6R1 PRAM1 PRB2 PRCC PRDM10 PRDM9 PRF1 PRH2 PRIMA1 PRKCA PRKD1 PRMT9 PRPF38B PRPF6 PRPF8 PRR13 PRR14L PRRC2B PRRC2C PRRT3 PRSS21 PRSS3 PRTG PSD3 PSMC3 PSMD12 PTCH2 PTCHD4 PTEN PTGER2 PTPN13 PTPRB PTPRN2 PTPRR PURB PVRIG PWWP2B PXDN PYCR1 RAB35 RABGAP1 RAD50 RAD52 RAD9A RAG1 RALGAPB RAP1GAP2 RAP1GDS1 RAPGEF2 RARA RASAL1 RASGEF1C RASGRP4 RAX RB1 RBBP6 RBM10 RBM12B RBM43 RBM5 RBM7 RC3H2 RCC1 RCOR3 REL RELN REPS1 RETN REXO5 RFX5 RGS3 RHBDL3 RIGI RIMS1 RNF212B RNF43 ROBO3 RPL3L RPRD2 RPTOR RRN3 RTL1 RYR2 S100A16 S1PR2 SACK1H SACS SAMD9 SAMD9L SCARA5 SCARB1 SCARF2 SCD5 SCN5A SCN7A SCN9A SEC24B SELL SEMA3G SEMA4G SEMA6A SERAC1 SERPINB13 SERPINB4 SERTM1 SETBP1 SETD1A SETD1B SF3B3 SGMS2 SGO2 SH2B3 SHROOM4 SIL1 SIPA1L3 SKOR1 SKOR2 SLAMF1 SLC10A1 SLC18A1 SLC22A2 SLC25A14 SLC25A36 SLC26A2 SLC26A3 SLC2A13 SLC33A2 SLC38A2 SLC45A4 SLC51B SLC6A11 SLC7A1 SLC7A8 SLC8A1 SLC9A4 SLC9A8 SLITRK5 SLTM SMAD3 SMARCAD1 SMARCC2 SMARCD1 SMCHD1 SNAPC4 SNPH SNX7 SORBS2 SORCS1 SP1 SP3 SPATA31F1 SPINK7 SPMIP7 SPTA1 SPTY2D1 SRF SRPRA SRSF5 STARD13 STARD8 STEAP4 STIL STIM2 STK25 STXBP5L SV2C SVEP1 SVIL SYBU SYNCRIP SYNE1 SYNPO2 SYT5 SYTL1 SZT2 TACR2 TADA2A TAMALIN TANC2 TAS2R43 TBC1D1 TBX22 TBXT TCEAL6 TCF23 TCF7L2 TDRD5 TDRKH TEKT4 TELO2 TERT TESK2 TG TGFBR3 THBS3 THEMIS2 THOC6 THSD7A TIAM1 TJAP1 TJP1 TLE3 TLL2 TM4SF4 TMC2 TMEM108 TMEM126B TMEM132E TMEM252 TMEM53 TMEM59 TMEM74 TMPRSS15 TMTC1 TMX3 TNFRSF21 TNFRSF9 TNK2 TNN TNRC18 TOM1L2 TOP1MT TP53 TPSD1 TPTE2 TRA2A TRANK1 TRAPPC8 TRDN TRIM33 TRIM36 TRIM54 TRIM58 TRIP4 TRMO TRMT10B TRPA1 TRPC7 TRPM2 TRPM3 TRPM7 TRRAP TSC22D2 TSHR TSHZ3 TSLIG3C TSPOAP1 TTC14 TTC21A TTC6 TTN TUBA1C TUT7 TXLNA TYW1 UBA7 UBAP2L UBASH3A UBE2O UBL7 UBR4 UBXN7 UMOD UNC13A UNC45B UNC79 UNC80 UNC93A UPF1 UPK2 UPK3B URB2 UROC1 USH2A USP13 USP15 USP20 USP34 USP48 VASN VEPH1 VIL1 VN1R4 VPS13C VPS13D VPS28 VSTM2A VWA3B VWA5B1 WDR1 WDR17 WDR20 WDR45 WDR62 WDR72 WDR87 WDR90 WHAMM WNK1 WNK2 WNT16 XIRP1 XIRP2 XKR5 XKR8 XPNPEP1 XRCC1 XRRA1 YBX1 ZBED4 ZBTB44 ZC3H3 ZDBF2 ZDHHC4 ZFAND1 ZFC3H1 ZFHX4 ZFP36 ZFP92 ZFPM1 ZFYVE21 ZFYVE26 ZFYVE28 ZIC4 ZKSCAN5 ZMIZ1 ZNF106 ZNF148 ZNF222 ZNF250 ZNF284 ZNF32 ZNF396 ZNF397 ZNF407 ZNF425 ZNF461 ZNF516 ZNF525 ZNF606 ZNF613 ZNF621 ZNF627 ZNF671 ZNF737 ZNF747 ZNF749 ZNF793 ZNF800 ZNF804B ZNF831 ZNF835 ZNF98 ZNRF3 ZRANB3 ZSCAN1 ZSCAN29
